Paper: PMC9822106 (part 131 of 178)
Source: Rummagene, which extracts columns of genes from supplementary tables. Genes are given as human symbols even where the study used another organism, and not in the table's order.

Column: pcbi.1010761.s009.xlsx-Epi_GEMs-V5761
Genes (33): FAIM2, MATK, ZNF563, MYO7A, SNTB1, GPX1, AKT3, TMEM143, RHPN1, BICRAL, TUBGCP4, CEBPD, EGLN3, TNNI2, USP6, CSTB, S100A8, ZBTB49, ADAMTS4, TBX21, ESR2, CSF2RA, TNFRSF13C, CD79B, KLHL17, UBASH3B, IL7R, FMOD, ZFPM1, S1PR1, PIK3R5, HPGDS, CCL23

Column: pcbi.1010761.s009.xlsx-Epi_GEMs-V5762
Genes (41): FLT1, NCCRP1, HIC2, MAN1C1, ENHO, TTC16, FCRL3, TNFSF4, DSE, KIR2DL4, METAP1D, KLHL17, RGS13, GATA2, CST1, CCDC142, FAM221A, TENT5C, FUT8, CCR10, SNED1, GLT1D1, THSD1, ELMO1, CDH5, DLL4, ASPN, SARDH, CSF3R, SCGB3A1, HFE, CD74, ZBTB14, CD1A, DGCR6, ZNF615, RPS29, SLAMF9, ZNF605, TCAP, RIN3

Column: pcbi.1010761.s009.xlsx-Epi_GEMs-V5763
Genes (37): ALDH3B1, NRL, DNASE1L3, ZNF440, CTSL, FN1, TNNC1, DPP4, TLR10, RAPGEF2, CSF3R, TMOD1, RETN, GZMK, PDPN, ACVRL1, UACA, SGPP1, HK3, PLEK, GCNT1, ZNF467, KLHL17, IFI6, CD1E, IL2RB, CCDC152, STAT4, PRDM8, HRH2, SLC24A4, RCN3, NECTIN2, RPA4, LMTK3, GNG8, ITGAM

Column: pcbi.1010761.s009.xlsx-Epi_GEMs-V5764
Genes (37): PEAR1, S1PR1, SERPINB3, SLFN11, SLC43A1, PTGIR, SLC2A14, SCIMP, MAP1LC3A, FAXDC2, LRRC2, RAMP3, PIP5K1B, SFXN3, ZNF829, JAML, CP, CD2, ZNF540, BCLAF3, CH25H, TGM2, TTN, CD93, PIEZO2, PCDH1, ITGB2, PAPPA, MS4A1, ACKR3, FSTL1, C3AR1, AIF1, ZNF528, LAG3, KLHL17, CLEC7A

Column: pcbi.1010761.s009.xlsx-Epi_GEMs-V5765
Genes (38): LIMD1, XCL2, USP21, SLC22A15, USP51, FXYD6, SPP1, ZNF816, MMEL1, CPNE2, ZBTB32, GPR132, HUS1B, ITPRIPL1, TXK, TTC9, SIT1, FTL, COL15A1, ZBTB37, CA9, DYSF, IL33R, DYNLT2, C2CD4B, DUSP23, KLHL17, SLC11A1, CD177, ZNF417, ALDH5A1, PASK, CCL4L2, CD5, SPOCK2, LY6D, WBP2NL, KCNK12

Column: pcbi.1010761.s009.xlsx-Epi_GEMs-V5766
Genes (33): CHSY1, KMO, KCTD21, KLHL17, SLC51A, TTN, PIK3R3, FAM117A, LEF1, SULT1A1, NATD1, ENPP5, NUP210, PTP4A3, AMZ1, VNN2, A2ML1, PARP15, KCNK12, STK36, OTOA, MEF2C, MYCL, RIC3, KLRC1, RETN, LAG3, FRY, COX7A1, ZNF275, MUC16, CCN5, PDE6B

Column: pcbi.1010761.s009.xlsx-Epi_GEMs-V5767
Genes (35): SYNGAP1, PDZD4, HSPA1L, FSCN1, SHROOM4, CARMIL2, SLC24A4, DNAH1, CNTNAP3B, APOBEC3A, ACTA1, MFAP4, FES, CDC14A, CKM, L1TD1, KLHL17, GCNT2, STATH, ZNF551, GPC3, GRAP2, SCN9A, TUBB, FCRL6, ZNF169, PLEKHB1, LFNG, PDGFD, CCL18, KCTD12, RASSF2, RELN, PI16, CX3CR1

Column: pcbi.1010761.s009.xlsx-Epi_GEMs-V5768
Genes (44): NPPC, IKZF3, GPR171, TTC22, ITM2A, SPINK2, SLC24A1, AKAP12, ACSM3, KCTD7, SMIM22, IFNG, SHROOM4, STAP1, KRT78, SERPINB13, CD248, SLC22A15, MYBL2, MGST2, NUAK2, SCN9A, KLHL17, CPA5, CLDN14, AQP3, IGFL2, SLX1A, UBASH3A, ATG9B, JAKMIP1, PRH1, CCL7, PCSK5, CSF1R, ALDH5A1, CPA3, DSE, CACNA2D4, UTF1, PF4, ZNF573, NHLRC4, APBA2

Column: pcbi.1010761.s009.xlsx-Epi_GEMs-V5769
Genes (36): PEAR1, ATP2A3, GABRP, TRIM39, NPHP3, CD6, MAP9, HBB, KLK8, TNFSF12, CCL4L2, SLC51A, MYBL1, SNCG, CLEC4A, TNFRSF11B, KLHL17, IL24, KCNG1, ZNF683, EGFL6, CPNE7, YBX3, ZNF43, EBLN2, MYLK, PAEP, ITK, RGS4, SNTB1, CXCL5, MFAP2, KCNE4, MSLN, ZFAT, ZNF155

Column: pcbi.1010761.s009.xlsx-Epi_GEMs-V5770
Genes (37): KRT4, PRKCB, APOBR, PCNX2, COXFA4L2, LRRC69, BTK, FAM110D, HIGD1B, SRPX, TNNC2, KRT81, FLT1, FILIP1, RNASE7, CCN2, ARL17B, PRF1, GAB2, KLHL17, LRRC32, NATD1, PPP1R16B, NOCT, DGCR6, TIGD7, HPGD, TRAT1, GTF2IRD2B, C1QA, ZNF813, NUP43, TNFRSF10D, FBLN7, HDAC9, ZXDA, SH2D2A

Column: pcbi.1010761.s009.xlsx-Epi_GEMs-V5771
Genes (40): RNASE7, GNG11, NXPE3, TAGAP, CLCN6, PTGER2, SELENOM, SLC16A7, MT1H, FIZ1, PID1, ZNF677, PROB1, CPEB2, SHROOM4, TAL1, GDF10, OSBPL7, CD86, SMPD3, GPR146, KLHL17, PRRT2, RALGPS2, RHCG, TIMP3, COL18A1, PROK2, SLC2A3, GCNT2, PAX5, C1QC, PCDH9, BLK, FIBIN, MYOM2, CLEC4D, FPR2, FXYD2, SFRP1

Column: pcbi.1010761.s009.xlsx-Epi_GEMs-V5772
Genes (42): HVCN1, MSL2, SFRP1, KIAA0513, SRCAP, KDR, FAXDC2, HOXD8, SLC16A10, MYBL2, PLCL2, ZSCAN12, ICOS, ZFP82, HASPIN, HAS2, KLHL17, PEAR1, MUC4, KLRC2, PRG4, CNTNAP3B, F8A3, HSD11B1, SNED1, OXNAD1, RAB37, TFF3, CPA3, RUBCNL, ITPRIPL1, KDM4C, FAM25A, ZNF701, AP4B1, PPIAL4G, C2, LHFPL6, FAM24B, SERPING1, PLAC8, TFPI2

Column: pcbi.1010761.s009.xlsx-Epi_GEMs-V5773
Genes (39): COL6A1, CXCR5, GNG2, KLRF1, CCL17, HK3, TNXB, NLRC3, RIC3, ITGB2, ENPEP, TLR8, TAS2R14, ZNF775, ICA1, ZNF785, FGFR1, LRP2BP, ST8SIA1, TBC1D4, VCAM1, PTX3, LUM, OLIG1, OPRM1, CLCA4, HOXD9, ANKDD1A, TMPRSS6, TMEM71, GPR65, MAP2K6, KLHL17, NTS, S100A4, NRP1, DOCK10, GDF11, AKAP12

Column: pcbi.1010761.s009.xlsx-Epi_GEMs-V5774
Genes (36): FDCSP, KLHL17, SPRR1B, TNFRSF1B, KCNJ8, GSN, CCL3, CD55, CCL19, TRERF1, KRT78, TMEM71, ZNF333, COL8A1, KIR3DL2, GNG8, NELL2, FAM184A, BCLAF3, CLIC5, CNNM3, ENTPD1, GRAP, NCOA7, CLEC5A, ZNF320, PHC1, CDAN1, CD302, FOXP3, ARL11, TSPOAP1, FABP3, KCNE3, SLC27A2, PACSIN1

Column: pcbi.1010761.s009.xlsx-Epi_GEMs-V5775
Genes (39): TIPE2, IL18R1, HOXD8, ARL17B, GRAP, CNR2, KLHL17, TGM2, CTSS, TRAT1, GPR171, SCN9A, ALOX5, HAS1, CD52, ITIH5, NLRP2, FPR2, SELL, SIDT1, TNS2, DLL4, CARF, SLC46A3, ITGA4, PLEKHG3, FAP, NUDT17, ZBTB22, LRP3, ZNF529, PLXND1, KCNJ8, FGF4, GPR146, FCRLB, ZNF253, INAFM2, EMB

Column: pcbi.1010761.s009.xlsx-Epi_GEMs-V5776
Genes (25): CD200, ZNF583, SLC40A1, CRCT1, MRPL38, CIDEB, CD22, KRT75, SGSH, ESM1, SLC35E2B, RELN, SAMD9L, TNXB, PCDH17, PLAGL1, CCL4L2, TGM1, ERMP1, YY2, ZNF569, ZNF786, SNX10, BICC1, KLHL17

Column: pcbi.1010761.s009.xlsx-Epi_GEMs-V5777
Genes (37): PABPC3, GLIPR2, INO80B, ZIK1, ZNF708, SOD3, NFAM1, ZNF382, TESC, ADA2, DNHD1, HCAR3, TDO2, KLHL17, TAGLN, IFITM10, GPR82, ZBED2, LMTK2, LRRC26, ADAMTS2, ZNF467, PAX5, SETD6, H2AZ1, EREG, CXCL6, SCEL, ITM2A, MAP9, CALML3, GPAT3, RGL4, GNG8, ZNF589, ZNF275, PSCA

Column: pcbi.1010761.s009.xlsx-Epi_GEMs-V5778
Genes (40): OSM, TNNC1, TGM2, RAB33A, FCER1G, NFAM1, KLHL17, EDEM3, ZNF880, GZMH, PDCD1, CEBPB, AGER, ZNF440, PTGS2, ACTC1, FGFBP3, SATB1, PLCE1, ALOX5, RCAN2, CR1, CCDC3, CCL4, ZNF18, MZB1, RAB37, KLRC1, KCNA3, TYMP, SMKR1, NPIPB15, CXCL11, TDO2, GNGT2, HNMT, C5AR1, DERL3, CPNE5, MLKL

Column: pcbi.1010761.s009.xlsx-Epi_GEMs-V5779
Genes (38): NCAM1, ESR2, KMO, SLAMF6, MXRA5, ABCC10, RTN1, TMEM140, TMEM45A, XYLT1, MCF2L2, SOX18, GREM1, ADAMTS5, PLAC9, GPR18, CCDC7, TNNC2, SPARCL1, SARDH, GGT1, KIR3DL1, CCDC141, CD160, ADAM12, GPR65, QTGAL, OLR1, MEI1, TSPAN7, CD302, SORBS2, METRNL, KLHL17, BLK, NRP1, GZMK, MMRN1

Column: pcbi.1010761.s009.xlsx-Epi_GEMs-V5780
Genes (38): TNFSF13B, PPM1K, CLDND2, SUGCT, ZNF287, NCR1, TNC, LIG4, DLG4, CLEC4D, ADAM28, ICOS, TFEC, DRAXIN, PLVAP, KCNA3, KLHL17, AXL, BATF3, USP6, ADAP2, CD180, SPINK5, RNASEK, TMPRSS6, F2R, ARL11, MNMIP1, RTN1, APOLD1, IL3RA, CNN3, GLUL, AUTS2, WBP1, FAM184A, HOXD9, OLR1

Column: pcbi.1010761.s009.xlsx-Epi_GEMs-V5781
Genes (41): KCNE3, TP53INP2, FES, TBC1D4, GOLGA7B, ACSL6, SLC43A1, SGSM1, ZNF155, PIK3AP1, VIPR1, SATB1, ABCA4, ATP1A3, ZNF410, PARP15, FIBIN, PPBP, USP35, ACTA2, TPSAB1, RIC3, TNFRSF9, MAN2B1, TCL1A, CYYR1, KLHL17, COXFA4L2, NOD2, MAP1A, TNFRSF12A, TSPAN2, ZGLP1, TLR5, IL12RB1, IL18R1, NEFL, KLK5, CACNA2D3, CD160, SYT11

Column: pcbi.1010761.s009.xlsx-Epi_GEMs-V5782
Genes (38): TMEM200A, MAP9, ZNF699, IL12RB1, VMO1, PIK3CD, STXBP2, PCDH1, KIR2DL3, GPR160, GBP1, CLDN3, OLFML2B, KLHL17, SPATA6, PRKACB, OLIG1, PARP15, ADPRH, LRRC32, IL2RB, SPMIP4, ANTXR2, DIO2, CD8B, TNXB, DHRS9, ECM1, CD4, LY6D, COMP, PLCB1, LRRC25, CBFA2T3, COL4A1, ZCCHC24, HERC3, MAP1A

Column: pcbi.1010761.s009.xlsx-Epi_GEMs-V5783
Genes (39): LIF, CCR7, KLHL17, RAB37, L3MBTL4, GPA33, OSBPL7, NRROS, PLVAP, FCGR3A, AGAP2, CDH11, CHST15, ICOS, OLFML2A, ODAD3, HFE, WDR7, ITIH5, HPGDS, RAB39B, CD19, ZNF570, CSF3R, ATG9B, ZNF844, KLK5, IL26, TMEM156, ACKR3, CCDC191, IRAK3, CABLES2, PLA2G2A, MAN1A1, CRACR2A, MNMIP1, NPIPB5, IL2RA

Column: pcbi.1010761.s009.xlsx-Epi_GEMs-V5784
Genes (40): TMEM244, KLHL17, NAIP, COL1A2, CTHRC1, COLGALT2, ZNF831, RGS18, ZNF502, MRC1, POU3F1, IL18RAP, GATA2, IL33, MAP7D3, PCDH9, ZNF573, ATP11A, PIM2, ADPRH, ZNF583, EGR3, PCDH17, RIC3, GPR27, TESC, TRANK1, ITM2A, IL1B, PRKAR2B, DCN, ABCB1, VIPR2, FDCSP, FBP1, MKI67, ETV1, TMEM191C, ZMAT1, LGALS1

Column: pcbi.1010761.s009.xlsx-Epi_GEMs-V5785
Genes (39): CD247, H4C16, MFSD8, CLEC7A, DDX3Y, MAP1LC3B2, IL1B, ZNF528, KLHL17, IGFLR1, ZNF597, ACKR3, ZNF683, MT1H, TNFSF4, CLDN10, KRT86, NHLRC4, CPA3, HSD11B1, SRGN, ST6GAL1, PABPC1L, HRH2, RALGPS2, MAOB, PCDH1, ZNF736, ZNF256, PTGDR, ZNF570, IL24, FCRL6, SEZ6, SOX18, ATF5, FBLN7, KCNJ8, CD209

Column: pcbi.1010761.s009.xlsx-Epi_GEMs-V5786
Genes (36): ELN, PAXIP1, COL4A1, CALD1, CD79B, NAP1L2, BTLA, ADGRF5, PMP22, BEND7, PRF1, CDYL2, ZC3H10, PYHIN1, PRKAR2B, ESAM, FCGR2B, CD160, SLFN12L, NAP1L5, SERPINE2, KLHL3, KLHL17, ACTB, COX7A1, COL18A1, ZNF43, FAXDC2, CA2, FGFBP2, ABCD2, LGALS9B, CCL7, ZNF362, CD302, ADGRF1

Column: pcbi.1010761.s009.xlsx-Epi_GEMs-V5787
Genes (36): ZC3H12D, ZNF429, SYNE3, LAIR1, STAP1, PTPRG, IL1B, ADAMTS4, ITGA1, CD36, GPRASP1, SLC27A2, KBTBD3, PRRT2, PRDX1, BCAS1, NPW, GPR68, SLFN12L, DKK1, COL5A3, GRAMD1B, RETN, KCNE1, DOK3, CD163, KLHL17, STMN1, VAV1, TAS2R4, WARS1, TREM1, ARMCX4, ARRDC5, CD8B, PYHIN1

Column: pcbi.1010761.s009.xlsx-Epi_GEMs-V5788
Genes (39): PRMT9, SLC16A6, COL6A3, CPVL, KLHL17, OSBPL7, ADCY7, CSAD, LCE3D, ZNF420, TMEM204, ZNF701, FUT8, SLAIN1, ARHGAP18, GPR141, NEFL, DIRAS3, FCN1, PCSK5, SDR42E2, CEACAM6, AHNAK2, LIM2, P2RY8, SOX17, STAP1, ITPR2, NEU3, MAP1A, PYHIN1, B3GNT7, ITGA10, CD36, SULT2B1, IL2RA, ZNF43, SERF1A, IL24

Column: pcbi.1010761.s009.xlsx-Epi_GEMs-V5789
Genes (31): KMO, ACKR1, CDKN2C, SORBS2, ZFYVE28, MPEG1, PDE2A, LRCOL1, CR2, CD5, GSTA1, GDF10, MPP7, ZNF808, PAQR3, TPM2, CRCT1, CCDC142, FCAR, KLHL17, COX7A1, A2M, RSAD2, RLN2, KDR, SCPEP1, DRC2, MYL11, HCK, REM2, LRRC26

Column: pcbi.1010761.s009.xlsx-Epi_GEMs-V5790
Genes (42): RGS2, ARHGEF15, SERPINH1, ADAMTS1, MUC4, ZNF304, ENPP2, HAL, FAM177B, VCAN, ACAA2, TRAT1, DIPK2B, ASS1, LIF, IL33R, ZNF347, CTSB, ZNF583, CCDC184, KLRD1, SLC7A11, BCAM, AGR3, ZNF736, CEACAM6, AOAH, NBPF20, SLCO2B1, ENPP5, SIDT1, CIDEB, BEND7, CNR2, TLR10, TNF, MMEL1, S100A6, SFRP1, KLK11, KLHL17, MMP9

Column: pcbi.1010761.s009.xlsx-Epi_GEMs-V5791
Genes (42): OSCAR, LTF, TOX, GREM1, TASL, FAIM2, COL14A1, DRC2, CCNB2, THEMIS, KLHL17, GFI1, PMP22, TCN2, COL1A2, HRH2, ALDH2, SULT1C4, SH2D2A, CPNE7, LYG2, ZNF701, KRT78, CACNB1, A2M, PATL2, FAM177B, TTC21A, AFAP1L2, KCNK5, FTL, PPIAL4G, SBSN, ACKR1, TREM2, MAP1A, CCL4L2, PRF1, PTPRB, L1TD1, CD80, ZNF569

Column: pcbi.1010761.s009.xlsx-Epi_GEMs-V5792
Genes (36): CDAN1, KRT23, ATP6V1B2, PIK3AP1, KRT6C, NICN1, ZNF134, PID1, CA11, B3GAT1, CHIC1, KLHL17, ATP8A1, SELENOM, CLIC5, GPD1L, LYNX1, TAGAP, ZNF585A, COL8A1, TTLL3, L3MBTL4, TIGIT, PAQR6, GARIN2, SELE, GEM, PIK3R5, SLC45A3, CTC1, SLAMF7, APBA2, FGR, ZNF546, CARD11, SLC2A3

Column: pcbi.1010761.s009.xlsx-Epi_GEMs-V5793
Genes (42): TUBA1A, DUS2, FAM110D, PCDH17, GAS6, AK5, EPB41L3, ZNF880, HOXD8, CD1E, COX7A1, SLITRK4, CPA5, GAPDH, ADAMTS2, FOXJ2, MPP7, MPP1, CTSK, THY1, AMTN, SULT1C4, HASPIN, SH2D2A, IL36G, SLC16A11, CLEC14A, LOXL2, CCR1, HAL, TUBB2B, PDK4, CST7, RUNX3, SH2D1A, FAM169A, RSKR, CCL17, PALM, ZNF441, KLHL17, MAD2L1

Column: pcbi.1010761.s009.xlsx-Epi_GEMs-V5794
Genes (39): PEAR1, OSGEPL1, DIPK2B, SIK3, ID4, GNB4, TRPV2, TP53INP2, ZNF493, PCSK5, NBPF10, ZFP30, ATP8B2, BCL2A1, LTA, CD34, INHBA, NCR3, ZNF253, NRGN, OLFML3, PPP1R14A, VSTM1, TMEM170B, XYLT2, GBA2, GPR171, ZNF546, ASS1, DKK3, TBKBP1, KLHL17, FAP, AOAH, OPRM1, TAMALIN, ZKSCAN3, ZNF736, SESTD1

Column: pcbi.1010761.s009.xlsx-Epi_GEMs-V5795
Genes (36): LRRC15, APOM, TMPRSS6, P2RY14, GGT5, PADI2, POLR2J2, KCNE3, RNASEK, ZFYVE28, CLDN10, CEACAM5, ZNF385D, QPCT, GPR141, TMEM176B, SCEL, APOE, FGR, PAK1, CIMIP2B, ZNF862, RASA3, IL33, MESP1, SPMIP4, SFI1, SCN9A, SGSM1, ATP2A3, KLHL17, PCDH9, MZB1, ZNF18, UTS2, GRN

Column: pcbi.1010761.s009.xlsx-Epi_GEMs-V5796
Genes (42): RAB37, ETV1, SMOC2, C1QB, KRABD2, POGK, CCL20, ZNF773, PDP2, MAP3K10, RIPOR2, CD300LF, LGR6, OPRL1, TMEM204, TM6SF1, GDF10, NCCRP1, AGAP9, METAP1D, VCAM1, MXRA8, HS3ST1, PTCH1, B3GNT7, HOXB2, PDK4, ATP6V1B2, SNAI3, NLRP12, HIC2, BDKRB2, ADPRH, STEAP4, PTGDR, CTLA4, IRAK3, CD8A, KYAT1, RIN3, AZGP1, KLHL17

Column: pcbi.1010761.s009.xlsx-Epi_GEMs-V5797
Genes (38): MS4A6A, EPB42, SPMIP4, KIR3DL2, TCFL5, ZSCAN26, CDH11, ZNF124, CES1, ZNF548, SLC8A1, TGFBI, CNTNAP3B, MAP1LC3B2, ZC3H12D, TSPOAP1, ITGAM, OTULINL, TNFSF8, IL33, DOCK10, MYB, JAM2, AMIGO2, FZD10, ZNF773, CA2, ZNF583, KLRG1, MAPRE2, GREM1, SOWAHD, PROK2, CRTAM, PECR, KLHL17, SEZ6, SEMA6B

Column: pcbi.1010761.s009.xlsx-Epi_GEMs-V5798
Genes (39): APLNR, ETV7, IRF9, PPP1R3F, HOXB4, RASSF2, TRAF1, RCSD1, LRRK2, PTCH2, COL10A1, KCNMB3, GNGT2, ZSCAN18, SRCAP, PSAP, TNFRSF13C, KLHL17, MXRA5, FABP4, CYP4V2, TXK, TMEM229B, FASLG, RHOB, MCAM, TOGARAM2, ZFYVE28, CLNK, AEBP1, ZFP82, THBS2, H4C16, GPR35, S1PR1, HAL, SLC16A11, S100B, ZNF626

Column: pcbi.1010761.s009.xlsx-Epi_GEMs-V5799
Genes (34): GPA33, ODAD3, JSRP1, LCN2, JAG2, CD247, BNIP3L, ITIH5, SPRR2B, PMS1, PLD4, SHISAL2A, KLHL17, EBF1, ZNF517, CD9, C2, CDYL2, VIPR2, MSR1, DGAT2, ADAMTS4, CCN2, DOT1L, JAML, IL9R, HGF, TCFL5, CAV1, H2BC15, CD27, ERMP1, SPRR2F, ZAP70

Column: pcbi.1010761.s009.xlsx-Epi_GEMs-V5800
Genes (38): LDB2, TMEM100, FCRLA, OLR1, ASGR1, PKHD1L1, OPRL1, MSR1, MGST2, CXCR5, GUCY1A1, ZNF879, VNN2, ODAD3, GPRASP1, WDFY4, CYTL1, EMB, GPR84, GJB6, FGF4, FIBIN, CD27, MT1E, DTHD1, NLRC3, PRF1, SERF1A, BACH2, ZNF426, ARHGAP25, TMEM143, HCK, CAMK4, RASGRP3, HSH2D, KRT4, KLHL17

Column: pcbi.1010761.s009.xlsx-Epi_GEMs-V5801
Genes (40): NTRK1, NUDT17, ZNF684, BCLAF3, S100A4, MMEL1, PIEZO2, ZNF80, OSM, FLVCR1, APOD, CEP85L, PI16, FGFBP3, KLRC2, TMEM176A, WNT10A, IGFL2, SRGN, CD93, ST8SIA1, CCR4, RASA3, EMB, CXCR3, LILRB4, ARL11, CD2, CLU, ENO3, MT1H, PNMA5, KLHL17, LGALS9B, CD22, GPR34, HDC, SLC7A6, LRRN3, ALOX5AP

Column: pcbi.1010761.s009.xlsx-Epi_GEMs-V5802
Genes (35): DOCK2, MFAP4, TMEM100, GPR18, CATSPERG, WBP1, RAB24, ZNF28, MEFV, PLCE1, FOLR3, PYROXD1, ZBTB14, ADAM12, MYEF2, C19orf38, CD300E, HIGD1B, ISG15, GZMM, CSF3R, ESAM, COL13A1, SLC35E2B, MUC4, NLRC4, PROK2, TMPRSS11E, ZNF257, KLK11, LST1, CD59, KLHL17, MMRN2, ASRGL1

Column: pcbi.1010761.s009.xlsx-Epi_GEMs-V5803
Genes (40): GPR162, NFE2, CLCA4, JAZF1, SPARC, NRF1, LY6D, POU2AF1, ZNF569, ADAM12, KLHL17, BATF, SULT1A3, ZNF329, PRF1, TFPI, PDGFRB, GSTA1, PLXDC2, FMOD, KRT13, CCL3L3, PLB1, FAM3D, PTPRB, STAB1, ACVRL1, TUBB2B, RGS18, NMUR1, CKM, AFF3, TIMP1, QPCT, TNFRSF1B, SPRR2F, ASGR1, CD5, SELE, SNTB1

Column: pcbi.1010761.s009.xlsx-Epi_GEMs-V5804
Genes (39): ODAPH, CD19, STARD9, LAMA4, SAP25, KLHL17, SYK, TFR2, GZMH, P2RY8, STEAP4, SNX22, DCN, EDNRB, PDLIM3, ZBTB14, AEBP1, DGCR6, COL5A1, HMOX1, IL18RAP, ST6GAL1, ANTXR2, CAMK4, ZCCHC24, PRAM1, CSF2, CFP, CEACAM5, THBS2, CD300LB, MYEF2, LRRC25, ENG, AXL, LGR6, RBP5, APOM, SLA2

Column: pcbi.1010761.s009.xlsx-Epi_GEMs-V5805
Genes (39): ZNF683, LMTK1, MMEL1, SEMA7A, GPR55, STC2, S100B, PTGER2, SYT15, ADA2, RNASE6, HAL, CIITA, ITPR1, GCA, L3MBTL4, SARDH, ELF3, PMCH, NIBAN3, LRP2BP, TNFRSF1B, KLF8, CD36, RND1, GIMAP8, ASPHD2, KLHDC1, ICA1, ANKRD35, FCAR, CD1D, GAPDH, TGFBI, ZNF699, F8A3, FOXO1, KLHL17, SCGB1A1

Column: pcbi.1010761.s009.xlsx-Epi_GEMs-V5806
Genes (40): APOBR, DLL4, BPIFB1, KLHL17, GZMH, ZNF18, PLXDC2, AMY2B, NOXA1, TNS2, BATF, OTOA, CTHRC1, MAP2K6, TM4SF18, CCR7, CLCN5, CHSY1, HEPHL1, OMD, ARRB1, IL3RA, ICA1, MAGEH1, RDH5, CCDC102B, BFSP2, ATP7A, FBXL5, RNASE2, LYZ, ZNF304, RGS1, CARD11, NPPC, GBP1, FAP, CFP, BLK, LILRA4

Column: pcbi.1010761.s009.xlsx-Epi_GEMs-V5807
Genes (35): KLHL17, GPBAR1, ISLR, TRERF1, LEF1, SOX18, UNC13D, PRKCA, SH2D1B, GAS6, ZBTB40, CFL2, TBX21, MPP7, SULT1B1, C16orf54, STC1, CACNB1, EGFL7, SLC25A35, NFATC2, PTPRB, CDHR3, KBTBD8, SPP1, SLC7A11, ITIH5, SYTL2, CLEC14A, HP, IL12RB1, ZBP1, RECK, BPIFB1, LAT2

Column: pcbi.1010761.s009.xlsx-Epi_GEMs-V5808
Genes (37): ACVRL1, TREM1, HEPHL1, PARP15, SULT1B1, ZNF615, KRT78, KLHL17, ZNF687, CCL22, TNFSF8, KCNE3, LTA, CST7, PDP2, JAKMIP1, LGALS7, LY86, ITM2A, S100A4, ZNF80, MARCKSL1, LGMN, TAGAP, KLHL25, FBXO44, TNNC1, ADGRF5, SYT11, ZMAT1, NCR3, HAMP, PCBP3, DIAPH2, APOBEC3A, TNXB, PLIN2

Column: pcbi.1010761.s009.xlsx-Epi_GEMs-V5809
Genes (39): CCL22, PLCL1, CADM1, CD300E, SYT5, GSTA1, CPLX1, RGS5, ZNF736, GATA3, ACRBP, BICC1, GZMH, CASD1, PNMA5, MARCO, SLAIN1, ESM1, FAM3D, IPCEF1, ZNF775, MESP1, SESTD1, SLC43A1, LIM2, ZFPM1, MBOAT1, KLHL17, SPRR3, SIRPB2, MAGEH1, CCND2, DMGDH, ZNF107, OPRL1, HLX, ALDH5A1, CST7, CIC

Column: pcbi.1010761.s009.xlsx-Epi_GEMs-V5810
Genes (42): ADCY7, APCDD1, ZNF583, AKR1B10, TOGARAM2, GNG8, KICS2, TXK, PLEKHB1, PDLIM3, P2RY10, TESC, LAT2, ZCCHC18, SULT1B1, SPINT2, ZNF124, XCL2, RGS4, CMKLR1, SUMO4, RHOJ, HSPA6, POU2AF1, GPR132, C1QTNF3, ADAMTS1, CALD1, ZNF570, CLEC4E, KCNJ8, LAMA3, KLHL17, ODAD3, CHN1, FZD3, MSMB, MINDY1, SENP3, KLF8, DLEU7, COX4I2

Column: pcbi.1010761.s009.xlsx-Epi_GEMs-V5811
Genes (38): CD163, LAMP5, POU2F2, MATN3, PDE9A, IKZF3, CD8A, NAP1L2, LILRA4, TMEM100, MLC1, TCFL5, CD70, OTOA, RLN1, EPB42, EDN2, CLEC10A, SLC16A7, FBN2, SPARC, DYNLT2, F8A3, MMEL1, GIMAP7, ZNF284, SCML4, KLHL17, ADAM28, PDK4, ZNF682, ZBP1, PLVAP, TNXB, GZMM, SCGB1A1, ST6GAL1, GPR55

Column: pcbi.1010761.s009.xlsx-Epi_GEMs-V5812
Genes (38): TMCC3, SPRR1B, CD72, ZG16B, ALDH5A1, SLFN12L, MFAP4, FXYD6, KIF13B, TMOD1, C16orf54, ZNF506, ANKRD44, NNMT, MAP9, COLGALT2, LRFN1, DRAXIN, COL10A1, KLHL17, VCAM1, FABP5, SCEL, RNASE7, RAMP3, FBLN7, SH2D1A, SULT1A1, S1PR1, LY9, ACKR3, CAMK4, GLUL, ASS1, MARCO, POMC, STX11, MEI1

Column: pcbi.1010761.s009.xlsx-Epi_GEMs-V5813
Genes (39): LIM2, FCGR3A, CD52, INSL3, MRGPRF, PARD6A, TMEM144, NPAT, IL10, CACNA1A, CD300LF, COL1A1, SPP1, GLUL, SPNS2, APOBEC3H, TNFRSF8, CES4A, RIC3, TLR7, KLHL17, GOLGA8A, SLC45A3, JAK3, GAPDH, CD93, DIRAS3, APLNR, SERPING1, ARRDC5, SPINK2, GJB6, RNF125, LILRB4, GOLGA8Q, SIRPB1, STXBP6, TNFSF14, ZBTB16

Column: pcbi.1010761.s009.xlsx-Epi_GEMs-V5814
Genes (38): C2CD4B, RELN, ATP1A3, MCF2L2, GCNT1, PPBP, COLEC12, CSF2, CCDC152, DHRS9, DIPK2B, TNFSF13B, MMP17, DCN, NLRC3, KLF8, DEFB1, PDE3B, FRAT1, CPT1A, OTUD7A, PADI4, FAM174B, CYBB, CD7, CCR5, FAIM2, IDO1, FAP, NCF4, SYTL2, LDB2, PLA2G7, ADCY4, SHISAL2A, KLHL17, RHCG, CD160

Column: pcbi.1010761.s009.xlsx-Epi_GEMs-V5815
Genes (37): CLCA4, TNFSF14, EBI3, SIDT1, KLRC1, MPV17L, TOP2A, CD5, TGM2, APOA1, IGF1, CLEC14A, VCAN, SPINK6, FZD3, TTN, CYP2R1, HHEX, NCKAP5L, GDF15, ASPN, TRMO, MAP1A, C1orf162, HNMT, KRT23, OSBPL7, KIR2DL1, PDE6G, RAB29, TUBB, SDR42E2, KLHL17, CHST13, POMC, OAF, DNAH1

Column: pcbi.1010761.s009.xlsx-Epi_GEMs-V5816
Genes (35): ZNF699, DTHD1, SLCO2B1, RASGRP4, ZNF275, STC2, KIR3DL1, TRERF1, RTN1, PRAM1, CD1C, GNG7, COL6A2, SIRPB2, KLHL17, FAM184A, CHIT1, ZCCHC24, TNFSF13B, TCN2, DUOXA2, TMEM140, ITM2A, SERP2, ABCB1, SLAMF7, ZNF253, SMPD3, PPP1R16B, FRZB, FBN1, SLC16A11, ZNF785, SERPINB13, CD247

Column: pcbi.1010761.s009.xlsx-Epi_GEMs-V5817
Genes (36): PTPN22, FUT4, IL10RA, GPRC5A, CCR10, POU5F2, FBLN1, ZNF792, ZNF793, KRT4, HBB, HK3, ZNF540, NRP1, SLAMF7, ZNF740, WIPF3, ASB2, TMEM143, F13A1, FOXP3, GCNT2, ENPP5, SHISAL2A, CD160, ST6GAL1, ZNF256, ZNF430, CP, ANKRD36B, MAN2A2, CCR6, EOMES, KLHL17, SLC2A3, MASP1

Column: pcbi.1010761.s009.xlsx-Epi_GEMs-V5818
Genes (36): OSM, FGFBP2, CDA, NEFL, TNFSF4, ABTB3, NOD2, FBN2, NTS, CD27, CSF2, FRAT1, SNX10, PDLIM3, ZNF256, ZNF582, ZNF43, TFEC, ITGAM, MRGPRF, SLC7A7, ZNF844, COL4A1, INSL3, ARMCX4, TNFSF12, BCO2, SH3BGRL2, NLRC5, MYO7A, KLHL17, ZXDA, IFNG, ZNF773, CCR6, TNFRSF9

Column: pcbi.1010761.s009.xlsx-Epi_GEMs-V5819
Genes (35): CSGALNACT1, ASGR2, LILRA6, KLRB1, PRDM8, ZSCAN18, ATG9B, ZNF862, DHRS9, CST1, RAB39B, CD6, C1orf162, MBOAT1, COL11A1, KLHL17, CIITA, ZNF525, RAMP3, CXCR6, GLIPR2, MYOM2, SOD3, STATH, EPB41L3, SRPX, FAM184A, TNXB, ZNF736, BEX5, MATN3, AQP3, WWP2, CARF, CPNE8

Column: pcbi.1010761.s009.xlsx-Epi_GEMs-V5820
Genes (40): SLX4, DOCK2, SCT, DYRK1B, PIK3CD, HPGD, MYO7A, NKG7, CBFA2T3, VIPR2, IGFL2, PIEZO2, H2BC15, TOX, CD86, PIGR, ZNF256, BICC1, PCOLCE2, TSPAN7, L1TD1, CLIC5, FZD3, ZNF43, NTRK1, GPR55, JAML, TNFSF8, PRKAR2B, DBF4B, KLHL17, PPM1L, SPTSSB, LGALS2, C1QC, RHOBTB3, CXCL12, TMEM71, BLK, EPCIP

Column: pcbi.1010761.s009.xlsx-Epi_GEMs-V5821
Genes (40): CPA5, KIR2DL3, CPNE5, RCSD1, ZBTB16, MSC, SPRR2G, FCRL3, KBTBD8, AGL, PLCXD1, COX4I2, KLHL17, WFDC2, TSPAN4, IGFL2, PPBP, PATL2, SMOX, PDE3B, TTC16, MLLT11, TIE1, TNFRSF9, GRAMD1B, COL11A1, MFAP4, JHY, CSTB, ZNF675, IL36RN, TDO2, GZMH, MUC4, AJM1, PITPNM2, LASP1NB, CHN2, OLR1, MAN1C1

Column: pcbi.1010761.s009.xlsx-Epi_GEMs-V5822
Genes (33): S100A4, TFR2, P2RY13, CSF3R, SERPINB9, IDO1, BCAS1, RAMP3, IL12RB2, MAGEE1, GIMAP5, RNASE2, IL18R1, SIRPB2, DNAAF1, TNNC1, MEST, CES4A, GJA4, ZNF410, ZNF780B, LGALS9B, SRPX, C5AR2, KLRC2, KLHL17, SERPINB4, CD36, GOLGA8Q, CCL2, FRZB, PCDH17, DLL4

Column: pcbi.1010761.s009.xlsx-Epi_GEMs-V5823
Genes (35): CD72, RHOJ, KLHL3, OMD, TUBA1A, EPB41L3, CD19, CD163, C1orf21, ADARB1, CEACAM6, FUT7, KLHDC1, SETBP1, SMOC2, CUL9, SULT1B1, PELI3, LDB2, PADI2, FCER1A, PATL2, PTPN22, ZNF429, ATP6V1E2, ZNF569, ZNF829, CLEC4D, ABRAXAS1, FCRL3, FABP4, SLC8A1, KLHL17, MYO5A, PDGFRB

Column: pcbi.1010761.s009.xlsx-Epi_GEMs-V5824
Genes (40): C16orf54, ZSCAN18, CAMK4, MSMB, CD200, ALPL, BTLA, HSPA1L, RFTN1, SPI1, AOAH, GPC3, SLC6A14, GTSF1, C2CD4B, SPINK6, LTA, COL14A1, SEMA3A, YPEL1, CSF1R, SORT1, CDH5, NFAM1, TINAGL1, KLHL17, KLHL15, MNDA, MMRN2, AQP9, YPEL4, ANTXR2, LGMN, MYL1, ENO3, HYAL2, DTHD1, IL26, ZNF251, C12orf42

Column: pcbi.1010761.s009.xlsx-Epi_GEMs-V5825
Genes (36): SLC14A1, PLAC8, FLT1, CD55, SMAD7, CADM1, IL21R, KLK8, NOXA1, H6PD, CTSW, TNFRSF13B, CLDN5, ADGRE1, MATK, TMIGD2, KLK11, MEFV, NFE2, ZNF813, ICA1L, KLHL17, WNT5A, BLM, MCEMP1, ESM1, VMO1, LAT2, ARL11, NEFL, DUOX2, SLC16A6, CCDC159, SPN, DENND1C, FXYD7

Column: pcbi.1010761.s009.xlsx-Epi_GEMs-V5826
Genes (39): AMZ1, LUM, CD28, KIF19, NLRC4, SECTM1, FRY, GPAT3, TBXAS1, MTFP1, ITGA4, ZNF430, PTGS1, SLC43A1, RNASEK, CEACAM6, KLHL17, TSPOAP1, NAP1L2, ZXDA, PLCB2, RHOBTB3, NRROS, KLRK1, NIBAN1, LAG3, MUC4, FXYD2, ZNF669, APP, CCND2, FXYD7, TNIP3, GPA33, TSPAN2, IL2RB, CD38, MATN3, MAP2K6

Column: pcbi.1010761.s009.xlsx-Epi_GEMs-V5827
Genes (38): S1PR5, ACSM3, IL10, CYP24A1, COLEC12, ALOX5, BICC1, MAN1A1, FRY, LILRA6, CCDC88B, TCF4, KIR2DL1, SLAMF1, MGLL, CDA, NCR3, EOMES, RHOBTB3, ARAP3, ABI3BP, LAMB1, JHY, CCL21, STAP1, FOXP3, ISLR, BNC2, ODAD3, SLC8A1, ANKRD35, ITGB2, PIK3C2B, ZNF606, PLIN2, PLXNA3, FASLG, KLHL17

Column: pcbi.1010761.s009.xlsx-Epi_GEMs-V5828
Genes (37): TSPAN2, TCN2, SRGN, PRKCB, ZNF829, KLHL17, MARCKSL1, GNG11, TSHZ3, ZNF665, SPEF2, SLC24A1, GPR68, ENPP5, CATSPER1, CXCL13, IL12RB2, KLK11, IGFBP7, BCAT1, CCL21, CAMK4, A2M, ZNF287, ZNF549, PTX3, GZMK, DLL4, LILRB3, TMEM176A, ICOS, MAP1LC3A, NR2F1, KRT19, SIGLEC1, HACD1, TIE1

Column: pcbi.1010761.s009.xlsx-Epi_GEMs-V5829
Genes (33): DAPK1, ATP8B2, ABTB3, GPR84, TIE1, SLC30A4, CLCA4, GPR35, SEC31B, ZNF813, CRABP1, BCAS1, C19orf38, KCTD7, RSAD1, IL18R1, SETD6, CXCL5, PF4, EOMES, CA13, TAMALIN, COL3A1, MFAP5, S1PR1, KLRC2, CACNA1A, METAP1D, LRFN1, DIO2, KLHL17, CES1, SORBS2

Column: pcbi.1010761.s009.xlsx-Epi_GEMs-V5830
Genes (37): CEMIP, NRGN, SPRR2B, NR5A2, KLHL17, ZC2HC1C, YPEL4, KRT75, ITM2A, SLC24A1, PTGS2, THEMIS, TTC16, ADAMTS10, KLRF1, ADTRP, F2R, P2RX1, CCR6, C5orf63, SPRR3, PDE3B, KLHL3, MYOM2, PTCH2, JDP2, TCEAL9, ABI3BP, CYBB, TNFSF12, STC2, ENG, MAP9, ENPEP, SFRP1, TMEM140, ZNF792

Column: pcbi.1010761.s009.xlsx-Epi_GEMs-V5831
Genes (39): C16orf54, ZNF564, PDE6B, TCAF2, LMOD3, TMPRSS11E, FCRL6, CEACAM5, SIGLEC14, IL2RA, WNT2, BRSK1, C3orf62, EMILIN1, ZNF253, SPEF2, DUOX2, CST6, CACNB1, ITGA4, GPD1L, KLK6, H3C10, SFI1, SMAD9, ZNF540, KLHL17, AMIGO2, CTSG, S100A8, PIK3C2B, ADAM28, CCDC3, ZNF80, FAM184B, ZNF738, RGS9, ZNF517, SPATA2L

Column: pcbi.1010761.s009.xlsx-Epi_GEMs-V5832
Genes (41): CDH6, PTBP2, TMEM176A, FCGBP, CLSTN3, TTC21A, ZNF25, ZNF793, PTCH2, GHRL, ZFYVE28, PTGER2, SLC2A14, DYNLT2, NCAM1, AK5, DPP4, TTLL3, DRC2, NBPF11, PLCL2, ASPN, MMP17, PARD6B, BCAS1, KLHL17, THEMIS, SLC14A1, NOSTRIN, POMC, TMPRSS11A, PLEKHB1, CX3CR1, CSF1R, ZBP1, LRP3, CHRNA1, SPNS3, YY2, ZNF493, MICA

Column: pcbi.1010761.s009.xlsx-Epi_GEMs-V5833
Genes (31): SLC16A6, CCDC30, TMEM45A, PRF1, ZNF74, TBX21, MROH8, SULT1C4, METRNL, SLA, ZNF605, TMOD2, TIMP1, ICOSLG, TXK, C1QC, ZFYVE28, CDH23, HEPHL1, CD8A, KLHL17, NEFL, MILR1, RNF130, TOX2, APLN, SCIMP, CRACR2A, LYPD2, CRABP1, NFATC2

Column: pcbi.1010761.s009.xlsx-Epi_GEMs-V5834
Genes (43): ITGA1, EIF5A2, STX11, MAPRE2, SMAD7, SCX, COL8A1, TTLL3, SBK1, DIRAS3, PLAAT2, NAPEPLD, P2RY8, CXCR3, KLK8, LST1, SPATA6, MME, LUM, KIF13B, KLHL17, HNMT, ZNF701, CLNK, NFAM1, IL1R2, APOBEC3A, RBP5, DEFB4A, ASPN, CRISPLD2, ACBD4, PTGIS, COL11A1, BASP1, RECK, PLEKHN1, ULK4, SAMD4A, GDPD1, ZG16B, FILIP1, CSF1

Column: pcbi.1010761.s009.xlsx-Epi_GEMs-V5835
Genes (38): ZNF440, ARRB1, ZNF253, KIAA0825, RGPD5, SCG5, ZNF431, DNASE1, TNXB, BATF, ENPP4, FAM184B, PDE3B, WIPF3, EPCIP, CLEC4C, FMO5, PMP22, ADGRL4, KLHL17, ABCA4, GDPD1, SSTR3, SEMA7A, SOD3, IL36RN, SPARC, CD101, DKK3, RFTN1, SMARCD3, MYL1, LYZ, CD93, FGFBP2, CATSPER1, ZNF879, ABTB3

Column: pcbi.1010761.s009.xlsx-Epi_GEMs-V5836
Genes (41): PAGE2, SYNPO2, DOK3, TUBB2B, SEMA7A, ZKSCAN3, KLHL17, ALDH5A1, CD22, ZEB1, TMOD1, DNAAF1, RND1, OLR1, JAM2, PIP5K1B, KLK8, CARD11, SLC7A7, TYROBP, ZNF586, SATB1, ZNF445, ITK, ZNF225, ANKS1B, SYTL2, TBC1D24, NRROS, TP53INP2, GPA33, DMGDH, ANKDD1A, SMARCD3, TSPAN2, PRIMPOL, TIGIT, NPC2, SLC27A2, WFDC1, HK3

Column: pcbi.1010761.s009.xlsx-Epi_GEMs-V5837
Genes (34): GPR18, OSCAR, FAM162B, ARHGEF6, PCED1B, PRF1, CCL18, GALNT7, TSHZ3, ARHGAP29, GPAT3, KLHL17, BFSP2, P2RY8, BCAT1, TAFA2, ATP8A1, MXRA5, AOC1, SELE, GCSAM, MPV17L, SIDT1, GJA4, PLA2G7, THBS1, ZNF439, FCGR3A, SHISAL2A, GSPT2, APOE, PIK3AP1, SPTSSB, MAN1A1

Column: pcbi.1010761.s009.xlsx-Epi_GEMs-V5838
Genes (41): CDH23, KLHL17, MBNL3, ITIH5, DFFB, ABI3BP, GPX3, CIART, DUOX2, C11orf21, CD2, GASK1B, MGST1, TLR4, ADAMTS6, CADM1, TAFA2, MLC1, TUBA1B, DIO2, TLR8, PMCH, ZNF571, ABI3, COLGALT2, F13A1, MMP13, NPHP3, FAP, MYO7A, TNFRSF13B, ADCY7, OSBPL7, INKA2, PKIB, SERPINE2, HLX, RNASE7, SLC40A1, DPEP2, IRF8

Column: pcbi.1010761.s009.xlsx-Epi_GEMs-V5839
Genes (40): PRKAR2B, ARMH1, FAM169A, KLHL17, ZNF891, SPP1, PDE9A, ADGRE1, NPPC, CD36, ST3GAL5, HCK, ZNF385D, SCGB1A1, F5, CD28, SIDT1, KBTBD8, NOSTRIN, BPIFB1, ZHX2, YBX3, GZMK, ZSCAN25, WFDC2, PDE1B, CD200R1, MROH8, EMB, SUMO4, GRAP2, LMO2, GGT5, FGL2, IGFBP4, PRELP, CD14, IL24, CCDC7, TAL1

Column: pcbi.1010761.s009.xlsx-Epi_GEMs-V5840
Genes (37): ZNF675, HLX, ZNF2, LILRB1, ATP7A, MUCL1, EGFL7, CLEC5A, JAG2, ZNF43, SIRPG, AOAH, ZNF738, ZNF708, ARHGAP24, SULT1A1, FOLR3, FAM24B, COXFA4L2, CLEC12A, TNFAIP6, PIF1, RCSD1, SLA, RAMP3, CCL13, COL5A3, SP4, KLHL17, NUP210, STK36, PAEP, LCE3D, NLRP3, LAMA4, CLDN3, MNDA

Column: pcbi.1010761.s009.xlsx-Epi_GEMs-V5841
Genes (30): GPX3, CCR4, CD8B, RETN, CEP126, UBE2S, EDN2, HSD11B1, HDAC9, GRK5, UPK1B, TNFAIP2, USP49, KLRF1, MMP17, ITPRIPL1, UBAP1L, ZNF583, KLHL17, S1PR1, HACD4, RHOBTB3, TMEM45A, FAM110D, NAP1L5, DPP4, FGFR1, DPF3, ZNF329, MMP14

Column: pcbi.1010761.s009.xlsx-Epi_GEMs-V5842
Genes (33): FRAT1, ECM2, PDLIM3, ZNF615, CDA, MMP7, HEPHL1, PSAP, CLCA4, AGR3, TIGIT, INPP4A, PDGFB, SPINK6, C11orf21, COL8A1, NFATC2, HVCN1, KLHL17, MNDA, DOCK11, CSF3R, RIC1, MITF, FIBIN, GPRIN3, RBP5, SCML4, LIPH, GCNT1, KIR2DL1, SGIP1, PCED1B

Column: pcbi.1010761.s009.xlsx-Epi_GEMs-V5843
Genes (37): PTPRB, DKK1, MYOM2, GNAO1, HSPA1L, VIM, PAX5, LTA4H, TMEM131L, RPAP1, STAB1, GZMM, LRCOL1, KCNN4, NRGN, SH2D1A, FSTL1, LIF, KLHL17, IFI6, LPL, POLR2J2, MB, FILIP1L, ENPP2, TRMT1, TMEM200A, CLCN6, HELB, GAB3, PTGIR, WDR7, TUBA1B, LAX1, SCN1B, PRF1, SERPINB7

Column: pcbi.1010761.s009.xlsx-Epi_GEMs-V5844
Genes (38): NCF2, GJA4, PDGFD, KCNE3, FNDC1, TASL, RIPOR2, GPR65, CD93, CPA5, KIFC2, MAN1A1, FCGBP, CATSPERG, SERPING1, PDIK1L, PDZD4, FCRLA, CCDC88A, TOR4A, GATA3, COMP, RECK, C12orf60, ENPEP, ZNF780B, KLHL17, SLC2A3, JAK3, ZNF227, KCNK5, TSPAN2, IKZF3, MS4A7, THEMIS, CLEC4D, NLRP12, RUBCNL

Column: pcbi.1010761.s009.xlsx-Epi_GEMs-V5845
Genes (33): SLC49A3, KLHL17, CCDC141, KBTBD11, BCKDHA, NLRP2, LRRC25, SAMD3, PREX1, ADAM28, KCNK12, CLASP1, JAKMIP2, RFTN1, TRABD2A, SLAMF1, PLA2G7, AMTN, CXCL10, VIPR2, KRTDAP, KLRK1, ZNF611, TNFSF14, BLK, NCR1, CD1A, RIC3, NOXA1, COL1A2, AFAP1L2, HMG20A, ADAP2

Column: pcbi.1010761.s009.xlsx-Epi_GEMs-V5846
Genes (34): ZNF12, NPIPA1, PLCB2, BCL2L14, SPN, AQP9, SDS, DAPK1, ZNF793, SOD3, CSF1R, DHRS9, FZD3, PHF7, MME, PIK3R5, TXK, ALDH1A3, LPL, CD36, SLAIN1, CTSW, TFR2, SFRP2, GPR65, CLIC5, LAIR1, MUC4, CCL3, MAD2L1, KLHL17, SFN, SOBP, C3AR1

Column: pcbi.1010761.s009.xlsx-Epi_GEMs-V5847
Genes (37): ZNF273, C1QTNF3, PLEKHB1, SNX10, CD1A, CD93, TMEM88, INSL3, CD34, FCER1A, CEBPB, SEMA3A, LIPH, PTPRB, ZNF180, COL15A1, CPNE8, MATN3, RAB37, CHIT1, MAP9, TOX, TGM2, FDXACB1, TESPA1, CD72, BICD1, L3MBTL4, CCDC180, YPEL4, EBI3, OSCAR, P2RX7, SLC49A3, KLHL17, PLA2G2A, ARHGEF40
